Paper: PMC8315003
Source: Rummagene, which extracts columns of genes from supplementary tables. Genes are given as human symbols even where the study used another organism, and not in the table's order.

Column: DataSheet_1.docx-0-Day_1_Cytokines_Chemokines; DataSheet_1.docx-1-Day_7_Cytokines_Chemokines
Caption: overall (2-way ANOVA, *p=0.01) ( Figure 2 ). Absolute TNF concentrations are shown in **Supplementary Figure 1**  Click here for additional data file
Genes (15): CCL11, CCL2, CCL22, CCL3, CCL4, CCL5, CCL7, CX3CL1, CXCL1, CXCL10, CXCL8, IL10, IL17A, IL4, IL6
